Source: Rummagene, which extracts columns of genes from supplementary tables. Genes are given as human symbols even where the study used another organism, and not in the table's order.

Genes (8): ART4, CHM, PC, PIP, RAX, QPCT, CIAO3, CP
Column: sensors-22-00662.nxml--Abbreviation
Caption: extracted features from the received GPS signals with their short descriptions are listed in **Table 2**  List of FeaturesPRNDOPDRXTOWCPPCLCECPIPPQPTCDCN0

Paper: PMC8779586
